Paper: PMC10649824
Gene lists read by software from the paper's tables and supplementary files (Rummagene). Names were converted to human gene symbols, whatever the organism studied; row order is not kept.

Column: ijms-24-15674.nxml--Target
Caption: for the formulation of novel ADCs now in clinical development. These are shown in **Table 2**  Non-BCMA-directed ADCs in Active Clinical Trials for RRMMCD38CD46CD138GPRC5DCD74
Genes (5): CD38 CD46 CD74 GPRC5D SDC1
